Paper: PMC4711079
Source: Rummagene, which extracts columns of genes from supplementary tables. Genes are given as human symbols even where the study used another organism, and not in the table's order.

Column: 40478_2015_270_MOESM2_ESM.xlsx-Sheet1-Gene_RefGene
Genes (6): EGFR NF1 PIK3CA IDH1 PDGFRA TP53

Column: 40478_2015_270_MOESM6_ESM.xlsx-Sheet1-Classical_C
Genes (26): LFNG TRADD NOTCH3 SMO GAS1 MERTK JAG1 MET TNFRSF1A OLIG2 SLC12A5 GABRA1 PDGFRA CHI3L1 NES DLL3 EGFR SYT1 NEFL NKX2-2 ASCL1 CD44 GLI2 TCF4 RELB DCX
